Paper: PMC12422411
Source: Rummagene, which extracts columns of genes from supplementary tables. Genes are given as human symbols even where the study used another organism, and not in the table's order.

Column: v1.xml-Table_2-Protein
Genes (6): CCL19, CCL2, CCL4, CCL7, CSF2, LTA
